Paper: PMC10142949
Source: Rummagene, which extracts columns of genes from supplementary tables. Genes are given as human symbols even where the study used another organism, and not in the table's order.

Column: jpm-13-00571.nxml--Gene
Caption: SOAT2 that were intersected in both analyses were designated as hub genes (Figure 4F, **Table 1**)  Information of 10 hub genesXPNPEP2APOA1G6PCLIPECYB5ASLC13A1SLC1A7SLC6A4AGXT2SOAT2
Genes (10): AGXT2, APOA1, CYB5A, G6PC1, LIPE, SLC13A1, SLC1A7, SLC6A4, SOAT2, XPNPEP2
